Gene lists read by software from the paper's tables and supplementary files (Rummagene). Names were converted to human gene symbols, whatever the organism studied; row order is not kept.

Genes (43): ANP32E AURKA BANF1 BUB1B CD163L1 CDNF CEP57 CMC2 CRIP1 DBF4 DHFR FCGR3A GBP1 GGCT HMGB1 HMGN5 HNRNPAB HOPX IFITM1 KLRC1 KLRD1 KNL1 MAN2B1 MKI67 PPIA PRIM1 PRKCH PTTG1 RPL14 RPL23A RPS19 RRM2 RUMY1 SIRPA SNRPG SPIB TACC3 TMSB15B TMSB4X TUBA1C TXN WIPF1 YBX1
Column: ADVS-11-2403095-s006.xlsb-Gene_ID_replace-Gene_ID

Genes (404): ABHD17A ACIN1 ACOT13 ACTB ACTN4 ACTR3 ADGRE5 ADGRG1 AGO2 AKAP9 AKT1 AMD1 ANAPC13 ANKRD12 AP1S2 APBB1IP ARF4 ARF6 ARGLU1 ARHGAP9 ARHGDIB ARID4B ARL6IP1 ARPC2 ARPC5L ARRDC3 ASH1L ATF4 ATP8A1 ATRX B2M BANF1 BCLAF1 BIN1 BPTF BRD2 BTG1 C6orf62 CAB39 CAMK4 CAPZB CBLB CCAR1 CCDC50 CCL4 CCL5 CCND2 CCNL1 CD2 CD247 CD37 CD3D CD53 CD69 CD96 CEP170 CFDP1 CGGBP1 CHIC2 CHRAC1 CIB1 CISD3 CLIC1 CLK1 CMC1 CNOT2 CNOT6L COQ10B CORO1A CORO1C COX5B CREM CRLF3 CRTAM CST7 CTSW CXCR4 CYTIP DDX17 DDX39B DDX46 DDX5 DNAJC5 DNAJC8 DOCK10 DPY30 DUSP4 DYNLT3 EDF1 EEF1D EIF3E EIF3F EIF3G EIF4A2 ELF1 ELOB EOMES EPS15 ERBIN ETS1 EWSR1 FCER1G FCGR3A FGL2 FGR FKBP5 FLI1 FNBP1 FNBP4 FOSB FSCN1 FUBP1 FUNDC1 FUNDC2 FXR1 FYB1 FYN G3BP2 GBP1 GIMAP4 GLS GNA13 GNAS GNLY GOLGB1 GPR171 GPR174 GPR18 GPR183 GPS2 GRK6 GSE1 GZMH HBS1L HERPUD2 HNRNPA2B1 HNRNPDL HNRNPH1 HNRNPH3 HNRNPM HOPX HSD11B1L ID2 IFI44L IGF2R IKZF1 IKZF2 IKZF3 ILK IPO7 IRF2 ISCU ISG15 ITGA4 ITGAL ITGAM ITGB1 ITK JAK1 JARID2 JPT1 KAT6B KIF2A KLF6 KLRB1 KLRC1 KLRK1 KPNA4 LAT2 LCK LCP1 LCP2 LENG8 LEPROTL1 LIMD2 LITAF LSM14A LSM4 LUC7L3 LYST MAPRE2 MAX MBNL1 MDM4 MED12L MEF2A MEX3C MFAP1 MIER1 MKNK2 MLLT6 MPHOSPH8 MT-CO1 MT-ND6 NABP1 NCR1 NDEL1 NEDD9 NHERF1 NKG7 NR4A1 NR4A2 NSA2 NUB1 OGA OGT OSBPL8 OSTF1 PDE3B PDGFD PER1 PFN1 PHF11 PIK3R1 PIM1 PIP4K2A PKN1 PMAIP1 PNISR PNN PNRC1 POLR1D PPP1R10 PPP1R18 PPP2R5E PPP4R3A PRF1 PRKACB PRKAR1A PRKCH PRP4K PSIP1 PSMB8 PSMB9 PSME2 PSPC1 PSTPIP1 PTGER4 PTMA PTPN12 PTPN2 PTPN22 PTPN6 PTPRC PTPRCAP PUM2 PVRIG RABGAP1L RAC2 RAP1B RASGEF1B RBM14 RBM25 RBM26 RBM3 RBM39 RBMS1 RDX REL RESF1 REX1BD RGS1 RGS3 RORA RPL10 RPL11 RPL14 RPL15 RPL17-C18orf32 RPL22 RPL23 RPL23A RPL28 RPL29 RPL34 RPL35 RPL35A RPL37 RPL38 RPL39 RPL6 RPL7A RPLP0 RPLP2 RPS11 RPS12 RPS13 RPS15 RPS16 RPS18 RPS19 RPS20 RPS21 RPS25 RPS28 RPS3 RPS3A RPS4X RPS5 RPS8 RPS9 RSRC2 RTF1 RUNX2 S100A1 S100A10 SAP18 SASH3 SATB1 SCG5 SEPTIN1 SEPTIN11 SEPTIN6 SEPTIN7 SEPTIN9 SERF2 SERPINF1 SERTAD1 SESN3 SETD2 SF3B1 SH2D1A SH2D2A SH3BGRL3 SH3KBP1 SIPA1 SKAP2 SKIL SLC11A2 SLC25A36 SLC38A2 SMCHD1 SMIM19 SMNDC1 SNRK SNRNP200 SNRNP70 SNRPN SON SP4 SPRY2 SRI SRRM1 SRRM2 SRSF10 SRSF11 SRSF2 SRSF3 SRSF6 SRSF7 ST6GALNAC4 ST8SIA4 STAT1 STAT4 STK17B STK4 SYTL3 TAF1D TBCA TESC THRAP3 TLE4 TLE5 TLN1 TMA7 TMEM129 TMSB4X TNFAIP3 TNFAIP8 TNFSF9 TOB2 TPR TPT1 TRA2B TRAF3IP3 TRAT1 TRIM22 TRIR TSC22D3 TUBA4A TUT4 TXK U2AF2 UBAC2 UBALD2 UBXN1 UCP2 UNC119 UTRN VAMP5 VPS28 WAS WDR1 WDR74 WIPF1 XCL1 YTHDC1 YWHAQ YWHAZ ZBTB41 ZFP36L1 ZFP36L2 ZNRF2 ZRANB2
Column: ADVS-11-2403095-s017.xlsb-NK_NKT_cells_DEGs-Unnamed_0; ADVS-11-2403095-s017.xlsb-NK_NKT_cells_DEGs-gene

Genes (488): AARS1 ABCB10 ABCB6 ABCE1 ACADL ACHE ACKR1 ADD2 AFF1 AGPAT2 AGTPBP1 AHCY AHSP AIMP1 ALAD ALAS2 ALDH18A1 ANP32E AP1AR APEH APEX2 APIP APOBEC3B ARG1 ARL4A ASB1 ASF1B ASNS ASPDH ASPM ATAD2 ATAD5 ATG4A ATG4D ATP2B4 ATP4B ATP5IF1 ATP5MC3 ATP7A AURKA BARD1 BAZ1A BBS7 BCAS3 BCCIP BCL2L1 BFAR BIRC5 BLVRA BLVRB BNIP3L BRCA1 BSDC1 BTG3 BUB1 BUB1B C1QBP C9orf40 CA2 CACYBP CALM3 CARS1 CASP8AP2 CAT CBX3 CBX5 CCDC117 CCDC167 CCDC28A CCDC42 CCDC71L CCNB1 CCNB2 CCNE2 CCP110 CCT7 CCT8 CD82 CDC20 CDCA3 CDCA8 CDK2 CDK4 CDKN3 CENPA CENPE CENPF CENPH CENPS CENPU CEP55 CIP2A CISH CKAP2 CLIC4 CLSPN CMAS CMC2 COX17 COX20 CPEB4 CPOX CRAT CREG1 CST6 CUL4A CYB5A DDAH1 DDB1 DDI2 DDX39A DEK DENND4A DEPDC1 DHFR DIAPH3 DLGAP5 DMTN DNAAF2 DNAJB2 DNAJC9 DNM3 DNMT1 DRAP1 DSCC1 DUT DYNLL1 DYRK3 E2F2 E2F4 E2F8 EAF2 ECT2 EHBP1L1 EIF1 EIF2AK1 EIF2S2 EIF3A ELOC EPB41 EPB42 EPDR1 EPOR EPRS1 ERFE EXOSC8 EZH2 F11R FAM117A FAM3C FBL FBXO30 FBXO5 FBXO7 FECH FGFR1OP2 FLAD1 FOXO3 FRRS1 FZD5 GADD45A GADD45GIP1 GARS1 GATA1 GCLC GCLM GFI1B GHITM GINS1 GLRX5 GMPS GSPT1 GSTO1 H1-3 H1-4 H2AC20 H2AZ1 HACD1 HACD4 HADHA HAT1 HAUS6 HBB HBM HBQ1 HBZ HCCS HDGF HEBP1 HECTD4 HELLS HERC1 HIPK1 HMBS HMGB1 HMGB2 HMGB3 HMGN5 HMMR HSPA9 IARS1 IFRD2 ILKAP INCENP INO80C IPO5 ITCH KATNA1 KEL KIF11 KIF15 KIF22 KIF23 KIF2C KIF4A KIFC1 KLF1 KLF16 KLF3 KMT5A KPNB1 LARP1 LARS1 LBR LGALS8 LIG1 LSM5 LSM6 LY75 LYAR LYL1 MACIR MACO1 MAD2L1 MAGOHB MAL MAP1LC3B MAP2K3 MARCHF3 MARCHF8 MAZ MBOAT1 MCCC1 MCM10 MCM2 MCM3 MCM4 MCM5 MCM6 MCM7 MCUR1 MED8 METAP2 METTL26 MGST3 MIMS2 MINPP1 MKI67 MND1 MOB1B MRPL18 MRPL55 MRPS18C MRPS5 MRTO4 MSH6 MTERF3 MTMR8 MXI1 MYBL2 NANS NARF NARS1 NASP NCAPD2 NCAPG NCAPG2 NCBP1 NCOA4 NCOA7 NDC80 NDUFA11 NDUFB3 NDUFV2 NEDD1 NEMP1 NFE2 NME1 NME4 NOLC1 NPL NPRL3 NPTN NT5C3A NUCKS1 NUF2 NUP153 NUP43 NUSAP1 ORC1 PABPC4 PAK1IP1 PARP2 PBK PCLAF PCMT1 PCNA PFDN6 PHACTR3 PICALM PITHD1 PKLR PLEK2 PLGRKT PLK1 PLK4 POLQ PPOX PPP1R15B PPP2CB PPP2R1B PPP6R3 PRDX2 PRDX3 PRIM1 PRXL2A PSMB7 PSMC6 PSMD1 PSMD12 PSMD14 PSMD2 PSMD3 PSMD7 PSME4 PSMF1 PTP4A2 PTTG1 PYCR1 RAB3IL1 RAD21 RAD23A RALBP1 RAN RANBP1 RANGAP1 RB1 RBBP8 RBM38 REXO2 RFC3 RFC4 RFESD RHAG RHCE RMDN1 RMI2 RMND5A RNASEH2B RNF10 RNF123 RPA2 RPA3 RPL21 RPL4 RPS17 RPS2 RRM1 RRM2 RSL1D1 RUVBL1 SARS1 SASS6 SEC62 SEPTIN8 SERBP1 SERINC2 SERPINE1 SGO1 SGO2 SIVA1 SLC19A1 SLC1A5 SLC25A39 SLC29A1 SLC30A1 SLC38A5 SLC3A2 SLC4A1 SLC7A5 SMC1A SMC2 SMC3 SMC4 SMS SNCG SNRNP25 SNRPC SNRPD1 SNRPE SNRPF SNRPG SNX22 SOD1 SOX6 SPC24 SPC25 SPINK4 SPTA1 SSRP1 STOM STRADB SUPT16H SUZ12 TACC3 TAL1 TARS1 TCEA1 TCF3 TCP1 TENT5C TERF1 TEX30 TFDP2 TFRC TIMM8A TK1 TMCC2 TMEM11 TMEM131 TMEM63B TMPO TMX1 TNNI1 TOMM7 TOP1 TOP2A TOPBP1 TPM1 TPX2 TRAK2 TRIM10 TRIM37 TRIM58 TRMO TSC22D1 TSPAN31 TSPAN33 TSPO2 TUBA1B TUBB TUBB2B TUBB4B TXNRD2 UBAC1 UBE2C UBE2H UBE2O UBE2S UBE2T UHRF1 UNG UQCR10 UROD UROS USF2 USP1 USP14 USP6NL USP7 VDAC3 VRK1 WAPL WARS1 WDR26 WEE1 WFDC2 XPO5 XPO7 YEATS4 YOD1 YPEL4 YWHAH ZFPM1 ZMAT5 ZNF367 ZNHIT1 ZWILCH
Column: ADVS-11-2403095-s017.xlsb-Erythroid_cells_DEGs-Unnamed_0

Genes (491): AARS1 ABCB10 ABCB6 ABCE1 ACADL ACHE ACKR1 ADD2 AFF1 AGPAT2 AGTPBP1 AHCY AHSP AIMP1 ALAD ALAS2 ALDH18A1 ANP32E AP1AR APEH APEX2 APIP APOBEC3B ARF4 ARG1 ARL4A ASB1 ASF1B ASNS ASPDH ASPM ATAD2 ATAD5 ATG4A ATG4D ATP2B4 ATP4B ATP5IF1 ATP5MC3 ATP7A AURKA BARD1 BAZ1A BBS7 BCAS3 BCCIP BCL2L1 BFAR BIRC5 BLVRA BLVRB BNIP3L BRCA1 BSDC1 BTG3 BUB1 BUB1B C1QBP C9orf40 CA2 CACYBP CALM3 CARS1 CASP8AP2 CAT CBX3 CBX5 CCDC117 CCDC167 CCDC28A CCDC42 CCDC71L CCNB1 CCNB2 CCNE2 CCP110 CCT7 CCT8 CD82 CDC20 CDCA3 CDCA8 CDK2 CDK4 CDKN3 CENPA CENPE CENPF CENPH CENPS CENPU CEP55 CIP2A CISH CKAP2 CLIC4 CLSPN CMAS CMC2 COX17 COX20 CPEB4 CPOX CRAT CREG1 CST6 CUL4A CYB5A DDAH1 DDB1 DDI2 DDX39A DEK DENND4A DEPDC1 DHFR DIAPH3 DLGAP5 DMTN DNAAF2 DNAJB2 DNAJC9 DNM3 DNMT1 DRAP1 DSCC1 DUT DYNLL1 DYRK3 E2F2 E2F4 E2F8 EAF2 ECT2 EHBP1L1 EIF1 EIF2AK1 EIF2S2 EIF3A ELOC EPB41 EPB42 EPDR1 EPOR EPRS1 ERFE EXOSC8 EZH2 F11R FAM117A FAM3C FBL FBXO30 FBXO5 FBXO7 FECH FGFR1OP2 FLAD1 FOXO3 FRRS1 FZD5 GADD45A GADD45GIP1 GARS1 GATA1 GCLC GCLM GFI1B GHITM GINS1 GLRX5 GMPS GSPT1 GSTO1 H1-3 H1-4 H2AC20 H2AZ1 HACD1 HACD4 HADHA HAT1 HAUS6 HBB HBM HBQ1 HBZ HCCS HDGF HEBP1 HECTD4 HELLS HERC1 HIPK1 HMBS HMGB1 HMGB2 HMGB3 HMGN5 HMMR HSPA9 IARS1 IFRD2 ILKAP INCENP INO80C IPO5 ITCH KATNA1 KEL KIF11 KIF15 KIF22 KIF23 KIF2C KIF4A KIFC1 KLF1 KLF16 KLF3 KMT5A KPNB1 LARP1 LARS1 LBR LGALS8 LIG1 LSM4 LSM5 LSM6 LY75 LYAR LYL1 MACIR MACO1 MAD2L1 MAGOHB MAL MAP1LC3B MAP2K3 MARCHF3 MARCHF8 MAZ MBOAT1 MCCC1 MCM10 MCM2 MCM3 MCM4 MCM5 MCM6 MCM7 MCUR1 MED8 METAP2 METTL26 MGST3 MIMS2 MINPP1 MKI67 MND1 MOB1B MRPL18 MRPL55 MRPS18C MRPS5 MRTO4 MSH6 MTERF3 MTMR8 MXI1 MYBL2 NANS NARF NARS1 NASP NCAPD2 NCAPG NCAPG2 NCBP1 NCOA4 NCOA7 NDC80 NDUFA11 NDUFB3 NDUFV2 NEDD1 NEMP1 NFE2 NME1 NME4 NOLC1 NPL NPRL3 NPTN NT5C3A NUCKS1 NUF2 NUP153 NUP43 NUSAP1 ORC1 PABPC4 PAK1IP1 PARP2 PBK PCLAF PCMT1 PCNA PFDN6 PHACTR3 PICALM PITHD1 PKLR PLEK2 PLGRKT PLK1 PLK4 POLQ PPOX PPP1R15B PPP2CB PPP2R1B PPP6R3 PRDX2 PRDX3 PRIM1 PRXL2A PSMB7 PSMC6 PSMD1 PSMD12 PSMD14 PSMD2 PSMD3 PSMD7 PSME4 PSMF1 PTP4A2 PTTG1 PYCR1 RAB3IL1 RAD21 RAD23A RALBP1 RAN RANBP1 RANGAP1 RB1 RBBP8 RBM38 REXO2 RFC3 RFC4 RFESD RHAG RHCE RMDN1 RMI2 RMND5A RNASEH2B RNF10 RNF123 RPA2 RPA3 RPL21 RPL4 RPS17 RPS2 RRM1 RRM2 RSL1D1 RUVBL1 SARS1 SASS6 SEC62 SEPTIN8 SERBP1 SERINC2 SERPINE1 SGO1 SGO2 SIVA1 SLC19A1 SLC1A5 SLC25A39 SLC29A1 SLC30A1 SLC38A5 SLC3A2 SLC4A1 SLC7A5 SMC1A SMC2 SMC3 SMC4 SMS SNCG SNRNP25 SNRPC SNRPD1 SNRPE SNRPF SNRPG SNX22 SOD1 SOX6 SPC24 SPC25 SPINK4 SPTA1 SSRP1 STOM STRADB SUPT16H SUZ12 TACC3 TAL1 TARS1 TCEA1 TCF3 TCP1 TENT5C TERF1 TEX30 TFDP2 TFRC TIMM8A TK1 TMCC2 TMEM11 TMEM131 TMEM63B TMPO TMX1 TNNI1 TOMM7 TOP1 TOP2A TOPBP1 TPM1 TPX2 TRAK2 TRIM10 TRIM37 TRIM58 TRMO TSC22D1 TSPAN31 TSPAN33 TSPO2 TUBA1B TUBA4A TUBB TUBB2B TUBB4B TXNRD2 UBAC1 UBE2C UBE2H UBE2O UBE2S UBE2T UHRF1 UNG UQCR10 UROD UROS USF2 USP1 USP14 USP6NL USP7 VDAC3 VRK1 WAPL WARS1 WDR26 WEE1 WFDC2 XPO5 XPO7 YEATS4 YOD1 YPEL4 YWHAH ZFPM1 ZMAT5 ZNF367 ZNHIT1 ZWILCH
Column: ADVS-11-2403095-s017.xlsb-Erythroid_cells_DEGs-gene

Genes (330): ABLIM1 ACOT13 ADD3 AHI1 ANXA6 ARF6 ARHGDIB ARID4B ARL6IP5 ATF4 ATP5MC2 ATP5PO ATRX B3GNT2 BCLAF1 BPTF BTF3 BTF3L4 BZW1 C11orf58 C12orf57 CALM1 CAMK4 CAPG CCNL2 CCR7 CCT4 CD2 CD247 CD37 CD3D CD3E CD44 CD5 CD69 CDNF CHD3 CHRAC1 CLINT1 CLK1 CLK4 CNOT6L CNOT7 COQ10B CORO1A COX17 COX7A2L CREM CRIP1 CRTAM CSK CTSC CUTA CXCR4 CYTIP DAPL1 DAZAP1 DDX21 DDX5 DENND2C DNAJA2 DNAJB6 DYNLT1 EEF1A1 EEF1B2 EEF1D EEF1G EEF2 EEIG1 EIF1 EIF3E EIF3F EIF3G EIF3H EIF3I EIF3J EIF3L EIF3M EIF4A2 EIF4B ELF1 EML4 EMP3 ERBB3 ESYT2 ETS1 EVL EZR FBL FBXO33 FLI1 FOXP1 GATA3 GLIPR2 GPR171 GPR174 GPR183 GUK1 H3-3A HDAC7 HEATR3 HECA HIF1A HIGD2A HNRNPA0 HNRNPA1 HNRNPDL HNRNPH3 HSD11B1L HSP90AB1 HSPA8 HSPD1 HSPE1 HSPH1 IKZF1 IKZF2 IL7R IMMP2L ISCU ITGA4 ITGB7 ITK IVNS1ABP JARID2 KDSR KIF2A KLF13 KLF2 KLF6 LAPTM5 LCK LEF1 LEPROTL1 LIMD2 LNPEP MAP3K1 MBNL1 ME2 MED12L MIF MLLT6 MMD MPHOSPH8 MT-ND1 MT-ND2 MT-ND3 MT-ND6 MYC NAP1L1 NDFIP2 NDUFS5 NOP56 NOP58 NPM1 NR4A1 NR4A2 NSA2 NUCLEOLIN NUDT3 PARK7 PCED1B PDE4D PER1 PFDN2 PIM1 PNISR PNN PNRC1 POLR1D PPP1CC PRKACB PRMT1 PSIP1 PSMB8 PSME1 PSME2 PTMA PTP4A1 PTPRCAP PVRIG RAC2 RACK1 RASA3 RASGEF1B RASGRP1 RASSF3 RBM26 RBM3 RBM38 RCN2 RCSD1 REX1BD RGCC RHOH RIPOR2 RORA RPL10 RPL10A RPL11 RPL14 RPL15 RPL17-C18orf32 RPL21 RPL22 RPL23 RPL23A RPL27 RPL28 RPL29 RPL3 RPL31 RPL34 RPL35 RPL35A RPL36A-HNRNPH2 RPL36AL RPL37 RPL38 RPL39 RPL4 RPL5 RPL6 RPL7 RPL7A RPLP0 RPLP2 RPS11 RPS12 RPS13 RPS15 RPS15A RPS16 RPS17 RPS18 RPS19 RPS2 RPS20 RPS21 RPS23 RPS25 RPS27A RPS28 RPS3 RPS3A RPS4X RPS5 RPS8 RPS9 RPSA RSL24D1 RSRC2 RTRAF RWDD1 S100A10 S100A4 S100A6 S1PR1 SARAF SATB1 SCML4 SELENOW SEPTIN6 SEPTIN9 SERBP1 SF3B6 SH2D2A SH3BGRL3 SIT1 SLC11A2 SLC25A3 SLC25A6 SLC38A2 SLC4A7 SLTM SMCHD1 SMNDC1 SNAPC1 SNRPE SNRPF SNRPN SNU13 SPNS1 SPTBN1 SRSF10 SSR2 SSR4 STAT4 STK17A STK17B STK26 STK4 SYTL3 TAF1D TBCA TCF7 TGFB1 TIPARP TLE5 TMA7 TMEM123 TMEM223 TMSB4X TNFAIP3 TNFAIP8 TOB2 TOMM20 TOPORS TOX TP53I11 TPT1 TRA2A TRAF3IP3 TRAPPC5 TRAT1 TSC22D3 U2SURP UBALD2 UNC119 UTRN VPS37B YBX3 YTHDF2 YWHAZ ZAP70 ZBTB10 ZBTB41 ZC3H15 ZC3HAV1 ZFP36L2 ZNRF2
Column: ADVS-11-2403095-s017.xlsb-T_cells_DEGs-gene

Genes (537): A4GALT AAMP ABHD17C ACER3 ACSL5 ACVRL1 ADA2 ADAM8 ADAM9 ADGRL2 ADORA3 ADRM1 AFF4 AHCTF1 AIF1 AKR1A1 AKR7A2 ALCAM AMPD3 ANXA1 ANXA2 ANXA4 ANXA5 AP2S1 AREG ARHGEF2 ARL5B ARL8B ARPC1B ARPC3 ARPC4 ARPC5 ARRB1 ARRB2 ASAH1 ATG3 ATP13A3 ATP1A1 ATP1B1 ATP2B1 ATP5F1A ATP6AP1 ATP6AP2 ATP6V0B ATP6V1A ATP6V1B2 ATP6V1C1 ATP6V1D ATP6V1F AZIN1 B4GALT5 BACH1 BANK1 BCL2A1 BCL3 BHLHE40 BIRC3 BMP2K BNIP3 BRI3 BTK C19orf38 CAPZA2 CARD19 CARD9 CARHSP1 CASP1 CASP10 CAST CCDC88A CCL14 CCL23 CCNG1 CCPG1 CD14 CD164 CD300C CD48 CD63 CD86 CD9 CDADC1 CDKN1A CDV3 CEBPB CFD CFLAR CFP CHMP2A CHMP4B CHPT1 CHSY1 CKB CMTM3 CNIH4 COQ4 CORO1B COX4I1 COX7C COXFA4L3 CPSF6 CSF1 CSF1R CSF2RB CSF3R CSGALNACT2 CSNK1A1 CSTB CTRC CTSB CTSH CTSS CTSZ CXCL2 CYBA CYBB CYBRD1 CYC1 CYCS CYLD CYRIA CYSLTR2 CYTH1 DDIT4 DDX3X DEGS1 DENND5A DHRS9 DNASE1L1 DOCK2 DOCK8 DPYSL2 DRAM2 EBI3 ECE1 ECM1 EDDM3B EIF4A1 EIF4E EIF4EBP1 EIF6 ELL ELL2 EMILIN2 EMP1 ENO1 EPB41L2 EPSTI1 ESD ETF1 ETHE1 ETV3 F13A1 FAM120A FAM20C FBP1 FEM1C FERMT3 FES FLII FLNA FOLR1 FOSL2 FTL G0S2 GADD45B GALK1 GAPDH GFOD1 GINM1 GLA GLUL GMFG GNAI2 GNAQ GNB1 GNB2 GNG10 GNS GOLPH3 GPCPD1 GPD2 GPI GPR137B GPX1 GRB2 HBEGF HCK HEXB HIGD1A HIPK3 HK1 HK3 HLA-DRA HMG20B HNMT ICAM1 ICAM2 IDH2 IER3 IFI30 IFITM1 IFITM3 IFNAR1 IFNGR2 IGSF6 IL10RA IL10RB IL1A IL4R INSIG1 IQGAP1 IRAK2 IRF2BP2 IRF5 IRF8 IRS2 ITGA5 ITGB2 ITM2B ITM2C JDP2 KDM6B KDM7A KIAA0930 KIF5B KLF10 KLF4 KMT2E LACTB LAMP1 LAMP2 LAMTOR1 LAMTOR2 LAMTOR4 LAP3 LAPTM4A LDHA LGALS1 LIPA LMNA LMO2 LRPAP1 LRRC8D LRRFIP1 LRRK2 LY86 LY96 LYN LYPLA1 M6PR MACROH2A1 MAN2B1 MAP3K8 MAP4K4 MAPK1IP1L MAPK6 MARCKS MAT2B MBOAT7 MBP MCUB MED13L MEF2C METRNL MFSD1 MFSD12 MGST1 MILR1 MPP1 MS4A2 MSN MSRB1 MT-CO3 MT-CYB MT-ND4L MT-ND5 MTSS1 MVP MX1 MX2 MYADM MYL12A MYO1F NAGA NAGK NAMPT NCF4 NCKAP1L NCOR2 NDFIP1 NDRG1 NDUFB2 NEK6 NFAM1 NFE2L2 NFKB1 NFKB2 NFKBIA NFKBIE NFKBIZ NFU1 NIBAN1 NINJ1 NLRP3 NME2 NOCT NOD2 NOTCH2 NPC2 NR4A3 NRP1 NT5DC2 NXT1 OAZ1 ODC1 OGDH OLFM1 P2RY8 PABPC1 PDE4B PDHA1 PDXK PEA15 PEDS1 PET100 PFDN1 PFKFB3 PGD PGK1 PGM2 PHACTR1 PHF20L1 PHLDA2 PI4K2B PIK3AP1 PIK3R5 PITPNA PLAAT3 PLAUR PLBD1 PLBD2 PLD4 PLEC PLEK PLEKHB2 PLIN2 PLK3 PLP2 PLXNC1 POLB POMP POR PPT1 PRCP PRDM1 PRDX1 PRR13 PRRC2C PSAP PSEN1 PSMA6 PSMB10 PTPN1 PTPN18 PTPRJ PYCARD QKI RAB10 RAB1A RAB2A RAB31 RAB32 RAB7A RAB7B RABAC1 RABGEF1 RAC1 RALA RAMP2 RANBP2 RAP1A RARA RASSF1 RASSF4 RBBP6 RBPJ REEP5 RGS10 RGS18 RGS19 RHBDF2 RHEB RHOA RHOQ RILPL2 RIN3 RNASE4 RNF121 RNF13 RNF149 RNF19B RNH1 RP2 RPIA RPL22L1 RPS27L RTF2 RUNX1 RXRA RYBP S100A11 SAMD4B SAT1 SCARB2 SDCBP SEMA7A SERPINB10 SGK1 SGPP1 SH2D3C SH3BP2 SH3GLB1 SIRPA SLC11A1 SLC15A4 SLC16A6 SLC25A31 SLC25A5 SLC43A2 SLC46A2 SLC49A3 SLC66A3 SLC6A6 SLC71A1 SLC7A1 SLC7A7 SLCO4A1 SLPI SMARCA5 SNAI1 SNAP29 SNX10 SNX2 SNX6 SNX9 SOD2 SP3 SPAG9 SPI1 SPINT2 SQSTM1 SRGN SRSF5 SSR1 SSR3 STING1 STPG4 STX11 STX12 SULT1A3 SYAP1 SYS1 TALDO1 TAX1BP1 TBC1D1 TBC1D9B TBXAS1 TCF7L2 TCIRG1 TFEC TFIP11 THBS1 THEMIS2 TIAM1 TIMP1 TKT TLNRD1 TLR2 TLR4 TLR8 TMBIM1 TMBIM6 TMED10 TMEM163 TMEM50A TMEM50B TMEM59 TMSB10 TMX4 TNFRSF1B TNFRSF21 TNFSF13B TNIP1 TOM1 TPI1 TPM3 TPM4 TPPP3 TPST1 TPST2 TRAF3 TRAF7 TRIM47 TSPAN13 TSPO TWF2 TXN TXNRD1 TYROBP UAP1 UBE2D3 UBE3C UBXN8 UGCG UNC93B1 UQCRC1 UQCRFS1 VAT1 VCAN VDAC2 VIM VMP1 WBP2 WDFY1 WSB1 WTAP XKR8 YWHAB ZBTB7A ZC3H12A ZDHHC18 ZEB2 ZFAND5 ZMIZ1 ZSWIM6 ZYX
Column: ADVS-11-2403095-s017.xlsb-Monocytes_DEGs-Unnamed_0

Genes (615): A4GALT AAMP ABHD17C ACER3 ACSL5 ACTR3 ACVRL1 ADA2 ADAM8 ADAM9 ADGRE5 ADGRL2 ADORA3 ADRM1 AFF4 AGO2 AHCTF1 AIF1 AKR1A1 AKR7A2 ALCAM AMPD3 ANXA1 ANXA2 ANXA4 ANXA5 AP2S1 AREG ARF6 ARHGEF2 ARL5B ARL8B ARPC1B ARPC3 ARPC4 ARPC5 ARRB1 ARRB2 ASAH1 ATG3 ATP13A3 ATP1A1 ATP1B1 ATP2B1 ATP2B4 ATP5F1A ATP5MC3 ATP6AP1 ATP6AP2 ATP6V0B ATP6V1A ATP6V1B2 ATP6V1C1 ATP6V1D ATP6V1F AZIN1 B2M B3GNT2 B4GALT5 BACH1 BANK1 BAZ1A BCL2A1 BCL3 BHLHE40 BIRC3 BMP2K BNIP3 BRI3 BTG1 BTG3 BTK BZW1 C19orf38 CAPG CAPZA2 CARD19 CARD9 CARHSP1 CASP1 CASP10 CAST CCDC88A CCL14 CCL23 CCNG1 CCPG1 CCR7 CD14 CD164 CD300C CD37 CD44 CD48 CD53 CD63 CD86 CD9 CDADC1 CDKN1A CDV3 CEBPB CEP170 CFD CFLAR CFP CHMP2A CHMP4B CHPT1 CHSY1 CIB1 CKB CMTM3 CNIH4 COQ4 CORO1B COX4I1 COX7C COXFA4L3 CPSF6 CRIP1 CSF1 CSF1R CSF2RB CSF3R CSGALNACT2 CSNK1A1 CSTB CTRC CTSB CTSH CTSS CTSZ CXCL2 CXCR4 CYBA CYBB CYBRD1 CYC1 CYCS CYLD CYRIA CYSLTR2 CYTH1 DDIT4 DDX3X DEGS1 DENND4A DENND5A DHRS9 DNASE1L1 DOCK2 DOCK8 DPYSL2 DRAM2 EBI3 ECE1 ECM1 EDDM3B EEF1B2 EEF2 EHBP1L1 EIF3H EIF4A1 EIF4E EIF4EBP1 EIF6 ELL ELL2 EMILIN2 EMP1 EMP3 ENO1 EPB41L2 EPSTI1 ESD ETF1 ETHE1 ETV3 EZR F13A1 FAM120A FAM20C FBP1 FCER1G FCGR3A FEM1C FERMT3 FES FLII FLNA FOLR1 FOSL2 FTL G0S2 GADD45B GALK1 GAPDH GFOD1 GIMAP4 GINM1 GLA GLIPR2 GLUL GMFG GNA13 GNAI2 GNAQ GNB1 GNB2 GNG10 GNS GOLPH3 GPCPD1 GPD2 GPI GPR137B GPR183 GPX1 GRB2 HACD4 HBEGF HCK HEXB HIGD1A HIPK3 HK1 HK3 HLA-DRA HMG20B HNMT ICAM1 ICAM2 ID2 IDH2 IER3 IFI30 IFITM1 IFITM3 IFNAR1 IFNGR2 IGSF6 IL10RA IL10RB IL1A IL4R INSIG1 IQGAP1 IRAK2 IRF2BP2 IRF5 IRF8 IRS2 ITGA5 ITGB2 ITM2B ITM2C JARID2 JDP2 KDM6B KDM7A KIAA0930 KIF5B KLF10 KLF3 KLF4 KMT2E LACTB LAMP1 LAMP2 LAMTOR1 LAMTOR2 LAMTOR4 LAP3 LAPTM4A LAPTM5 LAT2 LDHA LGALS1 LGALS8 LIPA LMNA LMO2 LRPAP1 LRRC8D LRRFIP1 LRRK2 LY86 LY96 LYN LYPLA1 M6PR MACROH2A1 MAN2B1 MAP1LC3B MAP2K3 MAP3K8 MAP4K4 MAPK1IP1L MAPK6 MARCKS MAT2B MBOAT7 MBP MCUB MED13L MEF2C METRNL MFSD1 MFSD12 MGST1 MILR1 MPP1 MS4A2 MSN MSRB1 MT-CO3 MT-CYB MT-ND1 MT-ND2 MT-ND3 MT-ND4L MT-ND5 MTSS1 MVP MX1 MX2 MYADM MYL12A MYO1F NAGA NAGK NAMPT NCF4 NCKAP1L NCOR2 NDEL1 NDFIP1 NDRG1 NDUFB2 NEK6 NFAM1 NFE2L2 NFKB1 NFKB2 NFKBIA NFKBIE NFKBIZ NFU1 NIBAN1 NINJ1 NLRP3 NME2 NOCT NOD2 NOTCH2 NPC2 NR4A1 NR4A3 NRP1 NT5DC2 NXT1 OAZ1 ODC1 OGDH OLFM1 OSTF1 P2RY8 PABPC1 PDE4B PDHA1 PDXK PEA15 PEDS1 PET100 PFDN1 PFKFB3 PGD PGK1 PGM2 PHACTR1 PHF11 PHF20L1 PHLDA2 PI4K2B PIK3AP1 PIK3R5 PITPNA PLAAT3 PLAUR PLBD1 PLBD2 PLD4 PLEC PLEK PLEKHB2 PLIN2 PLK3 PLP2 PLXNC1 POLB POMP POR PPT1 PRCP PRDM1 PRDX1 PRR13 PRRC2C PSAP PSEN1 PSMA6 PSMB10 PTGER4 PTPN1 PTPN18 PTPRC PTPRJ PYCARD QKI RAB10 RAB1A RAB2A RAB31 RAB32 RAB7A RAB7B RABAC1 RABGEF1 RAC1 RALA RAMP2 RANBP2 RAP1A RAP1B RARA RASA3 RASGEF1B RASSF1 RASSF4 RBBP6 RBPJ REEP5 REL RGCC RGS10 RGS18 RGS19 RHBDF2 RHEB RHOA RHOQ RILPL2 RIN3 RNASE4 RNF121 RNF13 RNF149 RNF19B RNH1 RP2 RPIA RPL10 RPL15 RPL22L1 RPS27L RTF2 RUNX1 RXRA RYBP S100A10 S100A11 S100A4 S100A6 SAMD4B SAT1 SCARB2 SDCBP SEMA7A SERPINB10 SGK1 SGPP1 SH2D3C SH3BGRL3 SH3BP2 SH3GLB1 SIRPA SLC11A1 SLC15A4 SLC16A6 SLC1A5 SLC25A3 SLC25A5 SLC25A6 SLC30A1 SLC3A2 SLC43A2 SLC46A2 SLC49A3 SLC66A3 SLC6A6 SLC71A1 SLC7A1 SLC7A7 SLCO4A1 SLPI SMARCA5 SNAI1 SNAP29 SNAPC1 SNX10 SNX2 SNX6 SNX9 SOD2 SP3 SPAG9 SPI1 SPINT2 SQSTM1 SRGN SRSF5 SSR1 SSR3 STAT1 STING1 STK4 STPG4 STX11 STX12 SULT1A3 SYAP1 SYS1 TALDO1 TAX1BP1 TBC1D1 TBC1D9B TBXAS1 TCF7L2 TCIRG1 TFEC TFIP11 TGFB1 THBS1 THEMIS2 TIAM1 TIMP1 TIPARP TKT TLNRD1 TLR2 TLR4 TLR8 TMBIM1 TMBIM6 TMED10 TMEM50A TMEM50B TMEM59 TMSB10 TMX4 TNFAIP3 TNFRSF1B TNFRSF21 TNFSF13B TNIP1 TOM1 TP53I11 TPI1 TPM3 TPM4 TPPP3 TPST1 TPST2 TRAF3 TRAF7 TRIM47 TSPAN13 TSPO TUBB2B TWF2 TXN TXNRD1 TYROBP UAP1 UBE2D3 UBE3C UBXN8 UCP2 UGCG UNC93B1 UQCRC1 UQCRFS1 VAT1 VCAN VDAC2 VIM VMP1 WBP2 WDFY1 WSB1 WTAP XKR8 YBX3 YWHAB YWHAZ ZBTB7A ZC3H12A ZDHHC18 ZEB2 ZFAND5 ZFP36L1 ZMIZ1 ZSWIM6 ZYX
Column: ADVS-11-2403095-s017.xlsb-Monocytes_DEGs-gene

Genes (985): AAK1 ABCA1 ACADM ACADS ACKR3 ACKR5 ACOX1 ACTN1 ACTR10 ACTR6 ADAM10 ADAM23 ADAMTS1 ADD1 ADGRF5 ADGRL4 ADI1 ADM AFAP1L1 AFDN AGRN AIDA AK3 AKAP12 AKR1B1 AKT3 ALKAL2 AMOTL2 ANGPTL4 ANTXR2 AOPEP AP1B1 AP2A1 AP2A2 AP2B1 AP2M1 APBB2 APC APLNR APLP2 APOA1 APP APRT ARAP3 ARHGAP17 ARHGAP21 ARHGAP27 ARHGAP28 ARHGAP29 ARHGAP31 ARHGAP35 ARHGDIA ARHGEF12 ARHGEF15 ARHGEF7 ARL1 ARL15 ARMCX1 ARMCX3 ARNT ASAP1 ASAP2 ASS1 ATF3 ATL2 ATP2C1 ATP5MC1 ATP5ME ATP5PF ATP6V0D1 ATRNL1 AURKAIP1 AVPI1 AZI2 B3GLCT B4GALT1 BAG3 BAMBI BAZ2B BCAP31 BCAT1 BCL6B BET1 BLOC1S1 BMP1 BMPER BMPR2 BNIP2 BST2 BTBD7 BZW2 C19orf53 C1QA C1QB C1QC C1QTNF1 C1orf21 C3orf38 C4BPA C5orf15 C5orf24 CALCOCO2 CALCRL CALD1 CALHM6 CALML4 CALR CALU CAMSAP2 CANX CAPN2 CAPNS1 CARMIL1 CASKIN2 CASP3 CASP6 CASP7 CAVIN2 CAVIN3 CCDC142 CCDC25 CCDC85B CCDC93 CCND1 CCSER1 CD151 CD163 CD200 CD2AP CD302 CD68 CD81 CD93 CDC42BPA CDC42BPB CDC42EP1 CDC42EP3 CDC42EP5 CDC50A CDH5 CDK17 CDK2AP1 CEMIP2 CERS2 CETN3 CFL1 CFL2 CHID1 CHMP5 CHRNB1 CHST15 CIRSR CLASP1 CLDN5 CLDND1 CLEC14A CLEC2B CLEC3B CLEC4F CLTA CLTB CLTC CMYA5 CNDP2 CNIH1 CNN3 CNOT6 CNP CNPY2 COG3 COL4A2 COL5A1 COL5A2 COMMD10 COMMD6 COPA COPB1 COPS3 COX6A1 COX7A1 COX7A2 CPT1C CRBN CRIM1 CRIP2 CRK CRTAP CRYL1 CSDE1 CSRP1 CTDSP2 CTDSPL CTNNA1 CTNNB1 CTNND1 CTSA CTSD CTSF CTSV CTTN CTTNBP2NL CX3CR1 CXCL14 CYP20A1 CYP7B1 CYTH2 CYYR1 DAAM1 DAB2 DAG1 DAPK1 DCBLD1 DCTN2 DCTN3 DDOST DECR1 DEPP1 DHX8 DHX9 DIP2B DIPK1B DLC1 DLL4 DNAJA1 DNAJB4 DNAJC10 DNAJC13 DNAJC7 DNASE1L3 DOCK4 DPM1 DPP7 DUSP1 DUSP6 DYNC1H1 DYNC1I2 DYNC1LI2 DYNLRB1 DYSF EEA1 EFHC1 EFNA1 EFNB2 EGFL7 EGR1 EHBP1 EHD3 EIF2AK2 EIF4G2 ELAVL1 ELF2 ELK3 ELOF1 ELOVL1 EMB EMC10 EMC3 EMC7 EMID1 EMILIN1 ENG ENPP6 EPAS1 EPHB4 EPN1 ERGIC2 ERO1A ERP29 ESAM ETNK1 ETS2 EVA1B EVI5 EXOC1 EXOC3L2 EXOC5 EXOC6 EXT1 F8 FAM110D FAM111A FAM111B FAM13B FAM167B FAM171A1 FAM174B FAR1 FBH1 FBXO10 FBXO22 FBXO39 FCGRT FCHO2 FCHSD2 FCN2 FERMT2 FGD5 FHIP1B FKBP9 FLNB FLOT1 FLOT2 FLRT2 FLT1 FLT4 FNBP1L FNDC3A FNDC3B FNTA FOS FOXO1 FRMD4A FRMD4B FSTL1 FTL FUCA1 FUCA2 FUT8 FYTTD1 G6PC3 GABARAPL1 GADD45G GALNS GANAB GARRE1 GATA4 GBA1 GBF1 GHSR GJA1 GJA4 GLG1 GLMP GM2A GMFB GMNN GNA12 GNA14 GNAS GNPDA1 GOLIM4 GPAA1 GPR4 GPRC5B GRAMD2B GRB10 GRB14 GRN GSK3B GTF2A1 GTF2I GUSB H2AJ HACD3 HADH HBP1 HDGFL3 HERPUD1 HES1 HGF HGS HHEX HID1 HINT1 HLTF HLX HMCN1 HMOX1 HOOK3 HOXA5 HS6ST1 HSBP1 HSD3B7 HSP90B1 HSPB1 HSPG2 HYAL2 HYPK IAH1 ID1 ID3 IDUA IFI44 IFIT5 IFRD1 IFT20 IGF2BP2 IGFBP4 IGFBP7 IGSF3 IL13RA1 IL13RA2 IL18 IL1R1 IL33 IL6ST IPO11 IPO4 IQSEC1 IRAK4 IRF1 ITFG1 ITGA1 ITGA6 ITGA9 ITGAV ITGB1BP1 ITGB5 ITM2A ITPK1 ITPRID2 JAM3 JUP KANK3 KBTBD2 KCNAB3 KCNE3 KDELR2 KDR KIAA1217 KIAA2013 KIDINS220 KIF1B KLF7 KLF9 KLHL13 KLHL24 KPNA2 KRT10 KRTCAP2 KTN1 L1CAM LAMC1 LAMTOR3 LAMTOR5 LAPTM4B LATS2 LDB2 LDLRAD4 LEPROT LGALS3BP LGMN LHFPL2 LIFR LIMA1 LIMCH1 LIMS2 LIN7C LIX1L LMAN1 LMAN2 LMF1 LMTK3 LONRF3 LPGAT1 LRP10 LRP11 LRRC57 LRRC70 LRRC8A LRRC8C LSM7 LTAP1 LTBP1 LTBR LTC4S LUZP1 LXN LY9 LYVE1 MACF1 MAF MAFF MAGT1 MAN1A1 MAN1C1 MAN2A1 MANF MAP1LC3A MAP4K3 MAP4K5 MAP7D1 MAPK12 MASP2 MB21D2 MBNL2 MBTPS1 MCAM MCFD2 MCRIP1 MDH1 MDK MEAF6 MED6 MEIS2 MESD METTL9 MFF MFGE8 MFRP MFSD11 MGAT1 MGAT4B MGMT MIA3 MICOS13 MID1 MINDY1 MKKS MLKL MLLT10 MMP14 MMRN2 MORF4L1 MORF4L2 MPZL1 MRC1 MRPL17 MRPL27 MRPL33 MRPS21 MS4A7 MSL3 MT-ATP6 MT-CO2 MT-ND4 MTCH1 MYCT1 MYDGF MYLIP MYO10 MYO1C MYO5A MYO6 MYO7A NAA20 NBR1 NCK1 NCK2 NCKAP1 NCSTN NDUFA1 NDUFA8 NDUFAB1 NDUFAF3 NDUFC2 NDUFS6 NECAP2 NEDD8 NELL2 NET1 NEURL1B NFE2L1 NFIB NFIC NHERF2 NID1 NIPA2 NONO NOS3 NOSTRIN NOTCH1 NOTCH4 NPL NPR1 NPR3 NR2F1 NR2F2 NR5A2 NRAS NREP NRP2 NSRP1 NT5C NTAN1 NUDC NUFIP2 NUMB NUPR1 OAS2 OAZ2 OIT3 ORAI1 OSBPL1A OSBPL9 OSMR P4HA1 P4HB PAFAH1B2 PAIP1 PALM2AKAP2 PAM PAPSS1 PARVA PBX1 PCDH12 PCDH17 PCDHGA4 PCF11 PCM1 PCMTD1 PCYOX1 PDCD5 PDCD6 PDE2A PDHB PDIA3 PDIA4 PDIA6 PDK1 PDK4 PDLIM1 PDLIM5 PEAR1 PECAM1 PELO PFDN4 PFKL PGRMC1 PHACTR2 PHB1 PHC2 PHLDB2 PIGQ PIK3C2A PIM3 PJA2 PKN2 PKP4 PLD3 PLEC PLEKHA1 PLEKHF2 PLEKHG1 PLEKHO1 PLIN3 PLK2 PLOD1 PLOD3 PLPP1 PLS3 PLSCR1 PLTP PLVAP PLXDC2 PLXND1 PML PMP22 PNPLA2 PNRC2 POC1A POLR2F POLR2I PPFIBP1 PPHLN1 PPIA PPIB PPIC PPM1K PPP1CB PPP1R14B PPP1R15A PPP2R1A PPP4R3B PRDX4 PRELID1 PRICKLE1 PRKCE PRKCSH PROS1 PRSS23 PSEN2 PSENEN PSMA7 PSMC2 PSMD11 PSMD13 PTN PTOV1 PTPA PTPN11 PTPRB PTPRM PTTG1IP PXDN PXK PXN QPCT QSER1 RAB11A RAB11B RAB18 RAB1B RAB3GAP2 RAB40B RAB5C RALB RAMP3 RAPGEF2 RARRES2 RASD1 RASGRP3 RASSF6 RB1CC1 RBM22 RBMS2 RBMS3 RBP1 RBPMS RCBTB2 REEP3 RELL1 RER1 RFC2 RFTN1 RGL1 RGL2 RHOB RIPK1 RIPOR1 RND3 RNF115 RNF122 RNF14 RNF2 RNF38 ROBO1 ROBO4 RPL7L1 RPN1 RPN2 RPS6KA3 RRAS RRBP1 RSU1 RTN4 RTN4RL2 RUNX1T1 SAE1 SASH1 SBDS SBF2 SCAND1 SCARB1 SCP2 SDC3 SDCBP SDF4 SDHB SDHC SDHD SEC11A SEC61A1 SEC61G SEC63 SECISBP2L SEL1L SELENOF SELENOH SELENOM SELENOP SELENOT SEMA3A SEMA3F SEMA6A SENP6 SEPTIN10 SEPTIN2 SERINC1 SERINC3 SERPING1 SERPINH1 SETX SFT2D1 SH3BGRL2 SH3BP5 SH3GL1 SH3GLB2 SH3TC1 SHC1 SHE SHFL SHISA5 SIAH1 SIRT2 SKA2 SLC12A7 SLC25A25 SLC30A5 SLC30A7 SLC35A1 SLC35B1 SLC38A9 SLC39A1 SLC39A10 SLC39A7 SLC39A8 SLC40A1 SLC44A2 SLC48A1 SLC9A9 SLK SMAD2 SMAD5 SMAD6 SMAD7 SMAP1 SMARCE1 SMIM15 SMTN SNAP23 SNTB2 SNX13 SNX18 SNX21 SOCS1 SOCS3 SOD3 SOX17 SOX18 SPARC SPATS2 SPCS1 SPCS2 SPCS3 SPIN1 SPRED1 SPTAN1 SPTLC1 SPTLC2 SREK1 SRM SRP14 SRPRA SS18 SS18L2 ST3GAL5 ST3GAL6 ST8SIA5 STAB1 STAP1 STAT3 STAU1 STC1 STK25 STRAP STRN4 STX2 STX8 STXBP1 SUMF1 SUMO1 SURF4 SWAP70 SYPL1 SYT2 TAF11 TAMALIN TAOK2 TAX1BP3 TBCD TCEA2 TCF12 TCF4 TCN2 TEK TFG TGFBR2 TGFBR3 TIE1 TIFA TIMD4 TIMM10 TIMM8B TIMP3 TINAGL1 TJP1 TM2D1 TM2D2 TM4SF1 TM4SF18 TM9SF2 TM9SF3 TMCC3 TMED5 TMED7 TMEM106A TMEM106C TMEM127 TMEM147 TMEM165 TMEM204 TMEM205 TMEM208 TMEM214 TMEM243 TMEM248 TMEM259 TMEM87A TMEM88 TMEM9B TMOD3 TMSB15B TMX3 TNFRSF1A TNKS2 TNPO1 TNRC18 TNS2 TOLLIP TOP2B TOR1AIP2 TOR4A TPD52 TPP1 TRIB2 TRIM8 TRIOBP TRMT112 TSC22D2 TSPAN11 TSPAN14 TSPAN3 TSPAN4 TSPAN6 TSPAN9 TTC3 TTYH3 TUBB6 TXNDC12 TXNDC17 TXNIP UBC UBL5 UGT8 ULK2 UPP1 UQCC3 USO1 VAPA VAV3 VCAM1 VDAC1 VGLL4 VMO1 VPS25 VPS29 VPS35 VPS36 VTA1 WASF2 WASF3 WASHC4 WASL WBP1L WDR11 WDR82 WDR83OS WRNIP1 WSB2 WSCD1 WWC3 WWP1 WWTR1 XBP1 XPNPEP1 YAP1 YBX1 YES1 YIPF3 YIPF4 YIPF5 YPEL2 ZC3H14 ZCCHC24 ZDHHC20 ZDHHC3 ZFP36 ZFYVE16 ZFYVE21 ZMYND11 ZMYND8 ZNF664 ZNFX1 ZSWIM8
Column: ADVS-11-2403095-s017.xlsb-Endothelial_cells_DEGs-Unnamed_0

Paper: PMC11321654 (part 1 of 9)
